Paper: PMC12157564
Gene lists read by software from the paper's tables and supplementary files (Rummagene). Names were converted to human gene symbols, whatever the organism studied; row order is not kept.

Column: plants-14-01622.nxml-Table_6-Formulations
Genes (6): ATP5PF F2 F3 F5 F7 F8
